Paper: PMC8159963
Source: Rummagene, which extracts columns of genes from supplementary tables. Genes are given as human symbols even where the study used another organism, and not in the table's order.

Column: 41598_2021_Article_90569.nxml--Gene_symbol
Caption: no significantly altered differentially expressed (DE) genes compared to the non-SS group out of **2**  Lists of differentially expressed genes based on RNAseq(a) List of top 10 genes upregulated in SS (n = 8) than non-SS (n = 8)LTFREC8HCP5SMPXIL15CA13SNORD116-6APOL1HLA-FCD8A(b) List of top 10 genes downregulated in SS (n = 8) than non-SS (n = 8)CA8CABS1FDPSP5SCDSCDP1LINC01207RSL24D1P1VSIG10LSEMA3DUNC5A(c) List of top 10 genes after RNAseq subclustering that are upregulated in Group B (n = 3) than Group A (n = 3)MMP7LINC00639KCNB1LINC00284CLURARRES1C19orf68SH3D21BMP3SLC38A3(d) List of top 10 genes after RNAseq subclustering that are downregulated in Group B (n = 3) than Group A (n = 3)CALML5HPSEMUC7FGF12TESCDNASE2BFADS2
Genes (30): APOL1 BMP3 CA13 CA8 CABS1 CALML5 CD8A CLU DNASE2B FADS2 FGF12 HLA-F HPSE IL15 KCNB1 LTF MMP7 MNMIP1 MUC7 RARRES1 REC8 SCD SEMA3D SLC38A3 SMIM31 SMPX TESC UNC5A VSIG10L ZSWIM9
